Gene lists read by software from the paper's tables and supplementary files (Rummagene). Names were converted to human gene symbols, whatever the organism studied; row order is not kept.

Genes (12): BCL2 CASP3 CAT ENG FAS HPRT1 KDR PGF SOD1 TP53 TXN VEGFA
Column: ijms-23-10129.nxml--Gene
Caption: a reference gene. All gene-specific primers for the real-time qPCR assay were independently designed (**Table 1**)  General characteristics of the primers designed for the genes included in the studyVEGFAVEGFR2ENGP53BCL2FASCASP3SOD1CATTXNPLGFHPRT1

Paper: PMC9456139
